Paper: PMC4378198
Source: Rummagene, which extracts columns of genes from supplementary tables. Genes are given as human symbols even where the study used another organism, and not in the table's order.

Column: supp_29.6.672_SuppTable.docx-0-Identified_proteins
Caption: Supplemental Material
Genes (10): ING4, CLIP1, FBXO42, LATS2, EEF1A1, H1-10, HHIPL1, RBM39, WDR77, RPS3
